Gene lists read by software from the paper's tables and supplementary files (Rummagene). Names were converted to human gene symbols, whatever the organism studied; row order is not kept.

Genes (7): ABCA6 ABCB1 ABCC1 ABCG2 CD44 EPCAM GAPDH
Column: pone.0256755.s007.docx-0-Gene_name_Human
Caption: GAPDH (4352339E) was used as an internal control. The primer sequences are provided in **S1 Table**  The primer sequences used in this study.(DOCX)  Click here for additional data file

Paper: PMC8412368
